Source: Rummagene, which extracts columns of genes from supplementary tables. Genes are given as human symbols even where the study used another organism, and not in the table's order.

Genes (13): ANGPT2, CDH3, CFI, GRHL1, GZMB, ITGBL1, MAGEA3, MAP7D2, NPSR1, REG3A, SERPINB2, SHISA2, TACSTD2
Column: cdr-8-22.nxml-Table_1-ID

Paper: PMC12059477
